Paper: PMC9061793
Source: Rummagene, which extracts columns of genes from supplementary tables. Genes are given as human symbols even where the study used another organism, and not in the table's order.

Column: 41419_2022_4877_MOESM2_ESM.docx-0-Unnamed_0
Caption: via 2-ΔCt method. Primer sequences used in this study are listed in Supplementary Table **1**  Supplementary Table 1
Genes (5): CCND1, UHMK1, BCL2, STAT3, MCL1
